Gene lists read by software from the paper's tables and supplementary files (Rummagene). Names were converted to human gene symbols, whatever the organism studied; row order is not kept.

Genes (22): RPE65, RP1, PANK2, CDH3, CRB1, RPGR, GUCA1A, MYO7A, RS1, GUCY2D, NR2E3, EYS, NRL, KLHL7, USH2A, PDE6B, PRPF31, FLVCR1, GNAT2, PAX6, PRPF8, RHO
Column: mmc1.docx-0-Gene

Paper: PMC10937259
